Paper: PMC6030162
Gene lists read by software from the paper's tables and supplementary files (Rummagene). Names were converted to human gene symbols, whatever the organism studied; row order is not kept.

Column: 41419_2018_790_MOESM1_ESM.docx-3-ID
Caption: associated with blood vessels, which suggests that FOXP3 may be important in angiogenesis (Fig. **1a**)  revised supplementary figures and tables
Genes (11): ADM2 CCN2 CEACAM1 CX3CL1 FOXP3 GAPDH MMP19 NRP1 NRP2 PGF VEGFA
